Paper: PMC3306855
Gene lists read by software from the paper's tables and supplementary files (Rummagene). Names were converted to human gene symbols, whatever the organism studied; row order is not kept.

Column: ejhg2011206a.nxml--Unnamed_4
Caption: in moderate LD (r2>0.66) with the top scoring UGT1A1 SNP (rs887829) in European-ancestry populations (**Table 2**)  Replication of SNPs reported to be associated with serum bilirubin in Europeans and East Asians in our sample of African AmericansGenesUGT1A1SLCO1B3SLCO1B1SLC22A18KRCC1HIST1H2BCSEMA3CARHGEF7
Genes (7): ARHGEF7, KRCC1, SEMA3C, SLC67A1, SLCO1B1, SLCO1B3, UGT1A1
